Paper: PMC11401128
Source: Rummagene, which extracts columns of genes from supplementary tables. Genes are given as human symbols even where the study used another organism, and not in the table's order.

Column: mmc1.docx-0-Genes
Genes (7): ADH6, EEF1B2, PALM3, SGK2, TAF4B, TRIM29, YPEL1

Column: mmc1.docx-1-Antibodies
Genes (9): ACTB, CCNE1, EEF1B2, GFRA1, KIT, PCNA, TAF4B, TJP2, ZBTB16
